Paper: PMC7769980
Gene lists read by software from the paper's tables and supplementary files (Rummagene). Names were converted to human gene symbols, whatever the organism studied; row order is not kept.

Column: 41421_2020_219_MOESM2_ESM.xlsx-Dataset_1_ordering_genes_for_co-Gene
Caption: meiosis initiation, meiosis progression, and primordial follicle formation, respectively (Fig. 2d and Supplementary Fig. **S1**)  Supplementary Data S1
Genes (1731): HOXB3, FBXO47, TRAPPC3L, BAMBI, NSD2, CCP110, TFAP4, VEGFD, PSIP1, ARMC3, TUBB4B, KIF1A, LITAF, CUBN, GSTA5, SETX, CPVL, ASGR1, MYC, TDRD1, GALNTL5, HNRNPA1, SAT1, ABHD12, DLG3, C9orf152, RPL10, BDKRB2, CCDC181, LOXL2, RNF138, MLF1, AEN, CENPV, SPESP1, WT1, CRTAM, CIART, ARHGDIB, LAMB1, GDAP1, PDE3B, KPNA2, REXO5, PLP1, TF, DBH, SYT2, INHBB, CFHR5, CFP, ASZ1, GNG11, RAI14, ARPC1B, PCBP3, MT1X, RIPOR3, CYP1B1, NCAM1, MFAP4, SYTL5, NECAB2, SMAGP, CYSLTR1, TMEM54, RRAD, STK31, SMC6, CPOX, DNAJC12, COL14A1, CCDC30, IGF2, TAL1, KMT2E, IFIT2, PCP4, PADI6, MDM2, ID1, TIMP1, ADAMTS1, NECAB1, RAB27B, FAM228A, C14orf39, FLNB, ABCA12, APOBEC1, DNAH11, HBQ1, WASF1, UNC13C, GINS2, GABRA2, BPIFB3, SNCA, PARVB, IAH1, FGFR2, RIMKLA, GADD45G, RAD9B, HOXB7, EPB41L3, HAS1, RPGRIP1, CC2D2A, HOXD9, CCNB1, MYO7B, HOXC6, HFM1, RAB11FIP1, ZP1, CCDC69, COL4A4, MEIS1, GUCY2D, CDC45, IRF7, PLEKHA2, PRDM9, LVRN, PATL2, IRX3, CYP1A1, TMEM116, ALDH1A3, ITGA2B, COMP, CNTLN, IFI16, ATP8A2, CEP290, DPPA4, CDC14A, DMRT1, IGF2BP3, BICDL1, SIAH3, SAMD7, ENTPD7, DNAJB1, RBM44, APOE, SP9, MT1M, CDC6, SELP, TIAM1, NR0B1, MFSD12, TACR3, FOS, H3C13, FAM9A, EFCAB10, ATRAID, BTD, COX8A, SYCP3, LRRC49, RAD51, POLN, FKBP6, VENTX, GAL, SLC16A4, MEGF6, SEMA6A, NKTR, ZIC4, ARHGDIG, C10orf88, ALDH1A2, CXCL11, CCDC122, SLC29A4, CDC20, NCKAP1L, H2BC14, HSPB1, LUM, RAB27A, L1TD1, VSTM2L, SH3KBP1, HOXB4, GLDN, TPM2, TEAD4, HBM, THAP7, DDB2, TOPAZ1, ECT2, STK32C, FMO2, CDK2AP1, FOSB, UCHL1, CYTH4, SERPINB6, CCDC88A, AKR1C1, ARHGAP29, NOBOX, RBM43, MAP2K6, STK33, CLU, COL4A1, TFAP2C, GPBP1, MESP1, RPL3, MIF, CLIC5, UNC45B, ADCY7, PURA, MYH7B, DMRTB1, ARG2, LDHB, TXNIP, SLC4A1, FHIP2B, STMN1, SCD, NRK, CST6, CIMIP6, CDH3, HMGN5, PALM2AKAP2, NINL, SLC26A7, IRX4, SPATA22, FHL2, C1orf146, IGFBP1, RPL36, RARB, PDLIM2, SLC3A1, CLNK, SLC30A10, GAST, IFNL1, SAP25, H2BC1, PHF14, ASTL, CNTD1, TFF3, LNPK, CCL26, CRYGC, P4HA2, GIP, ITIH2, UTRN, SPINK2, EPSTI1, CCT6B, NTNG2, NOL4, AMER2, MCTP1, TRIM42, SMC1B, SHOX2, PNMA6E, UPB1, ANKRD55, CTBP2, PAX6, TFPI2, PIWIL4, HOXA9, PRC1, NID2, LBH, ISYNA1, HOATZ, DSN1, TNFAIP6, CPHXL, PHF7, LMOD3, STRIP2, UBR7, INHBA, NPPC, DDX60L, SPTA1, SSUH2, FADS1, OXT, IDH1, MIMS2, DDIT3, TSPAN4, RAB25, PNRC1, PLA2G4F, NALCN, ATF3, NKX2-1, HOXD10, SLC25A6, SLC22A16, CSRP2, HMBS, IRX1, PDPN, CAV1, HTRA3, TRANK1, POMT1, PJA2, LCA5L, NLRP14, JAG1, F2, FTHL17, S100A16, TFCP2L1, KIF21A, E2F8, MORN5, DOCK8, FAM216A, RHOXF1, EDEM2, GATA3, PIDD1, PHTF1, USP42, GLIPR1L2, SYNPR, CDCA5, LYPD1, KCNK9, CFAP65, PECAM1, GYG1, ZNF503, BST2, ZNF804B, H2AC1, CGA, TSPAN32, NFKBIA, CXorf65, CHD9, EMP3, LASP1, HORMAD2, NR4A1, JUP, NDRG4, PCP4L1, RB1CC1, IGFBP7, NIBAN1, CDK3, ERICH6B, HOXC4, NR2F1, DGKI, AAMDC, H2AC14, SFRP4, MYH13, WNT1, OVCH1, C2orf80, TEX26, TFDP3, TRIM55, PFN2, C6orf52, PRDX2, SLC30A8, HDAC6, DUSP6, RACK1, BEST4, EHD2, GNAS, GASK1B, EGR2, HOXA10, SDC2, SLFN5, BRCA1, GPR155, TFR2, CSF1, UPP1, CHAF1A, PTPRE, TUBB, DYDC1, B3GAT1, MAL2, ELANE, DPYSL3, SLC5A1, CDCA3, FCGR2B, MAL, CATSPERD, IFT25, REV3L, SPTSSA, ITSN2, LHB, TMT1B, KCNK1, FTL, PKLR, BAZ2B, ESX1, CHID1, DPP4, ZAR1, NUF2, NUDT8, PITX2, HELZ2, CDK1, EEF1B2, TMEM160, GLIPR1, PRR5, AKAP14, ETV4, GATA5, TERF1, RBM41, BRCA2, YWHAB, RAB20, RASGRF1, MYH15, CLGN, HAND1, BEX2, DCT, GADD45A, KCNC2, ACE2, DPT, HMOX1, SLC25A31, VAV1, TEX12, BSPRY, POSTN, H2AC20, HMCN1, MYL4, HOXB8, FAM241A, KLF1, CPEB1, RGS16, ASCL1, CD69, ANXA2, TRIM10, HBB, LMO4, EGR4, HSH2D, CENPK, MDFI, PDGFB, DNAAF6, BNIP2, EZR, TAF7L, AR, GP6, GTSE1, HLA-DPA1, AGO4, ID2, SLC16A3, STK32A, COL1A1, CCNG1, RPS2, MVP, RPS14, C8orf88, SATB1, VIPR2, H2BC11, OLFML3, PNISR, LTBP3, MPC2, ESCO2, TUBA3E, SOX15, TMEM176A, ZBTB8A, CCNI, HOXC5, CPB1, ZNF630, CCN2, CYBA, ERICH2, CDKN3, ANK2, RSPO2, LIF, OSTN, GALNT3, PCDHGA4, CMC4, NIPBL, STK17A, PLTP, RIMS2, LRTM3, EGR3, CSAD, CDH17, ZNF804A, XK, USP37, XAGE5, RGS2, GBP2, SLC17A8, MMRN1, PLK1, CIBAR1, TOP2A, ITGB1, RP1, KPNA7, CPEB4, EMX2, IL15, PPP1R16A, BBX, ZNF280C, RBM38, SMPD3, EPHB4, PIK3R3, NAA10, SMTNL2, RPS16, PPP2R2A, TPM3, MYOZ3, SLCO1A2, NFKBIZ, MCM10, BTG2, GIPC2, DAAM1, IGFBP3, CALB1, XAGE3, ARHGAP11A, WNT7B, YEATS4, RPL27A, COTL1, DNAAF4, LGALS3BP, CCL8, FYB2, BCL2L14, RPL18, ASIP, PARVG, PTGDS, PRSS38, SMCHD1, LY96, SCG5, LRRC36, RIMS1, GUCY1A1, TIPE3, SHISA2, STAU1, DMC1, VASP, H2BC17, TCHH, PAX3, EXO1, CTPS2, ITGA2, RBPJL, BMP5, H2AC11, LACTB2, PXDC1, ATP6AP1, SLC17A4, PRDM1, CRYBB3, LRIF1, RASL10A, PTX3, PDIK1L, PLAAT3, MGAT4A, HES4, NEXN, IFT74, PYCARD, H1-8, TBX3, GPHB5, SYCE3, TMC5, CLDN18, C1QTNF12, BEND2, NUDT21, DSG2, PPM1E, SERPINA5, FEZF2, CYP4F11, GPRC5C, RND3, TMEM178A, TP53I3, BNC1, CYSTM1, CNGB3, SNX16, TRPV4, EPB42, FAM81A, SPP1, SOHLH1, SAP30, GPC3, HERPUD1, ENTHD1, PLA2G1B, ZFP36L1, KIF5B, LHX1, OSGIN1, CECR2, DHRS2, H2BC15, RDH12, RPS23, TYMS, PHYHIPL, S100A8, ABCC11, RPS20, MSMP, ERICH3, PPIB, FDXR, PLVAP, SNX10, CCNA2, SGO2, CDCA7, ARHGAP5, GALNT6, MMP2, NLRP7, FST, TSPO2, UBE2T, CBR3, IRF1, BRWD1, SLC29A1, GDF9, IRF8, HS3ST6, IER2, LPCAT4, KISS1, CXCL12, DPEP1, NKX2-8, UBE2S, FOXH1, IL10RA, TRIM44, NPY, MYBL2, MAEL, DBI, CLDN10, MME, CCDC172, ITGBL1, RBM3, ANKRD12, HSPH1, ANKRD37, ASB9, SLC27A5, ATG7, TIE1, APOD, PRODH2, NRXN1, RUNX3, MPZL1, DDIT4, ALKAL2, ADRA2B, TRPM3, PCDH7, HK2, CCDC152, FGL2, HTRA4, CCNB1IP1, SPAG17, STARD6, AQP1, INCA1, MEI1, ERICH6, AKR1B1, SLC25A29, RHOBTB3, SPDYA, BEND7, HSD11B1L, TMSB10, MGST1, RGS1, CNTRL, SLC39A6, CLIC2, IQCB1, C1QTNF7, HYAL1, C22orf15, BHMT, GLRX, GLUL, DHRS7C, TTR, SLC23A2, CA12, CLDN1, CABYR, HEMGN, DHX58, SCML1, PCOLCE, CARHSP1, SULT1E1, METRN, RDH5, LAMA5, TUBA4A, H3-4, CCDC180, ZIC2, MRPS24, FANK1, TMEM255B, PAGE1, USP2, HSPA5, FGFR3, RPS17, PLAC9, WEE2, MTHFD2, TSBP1, GPAT2, BCAP31, TESMIN, HOXB2, LHX8, TUBB2B, COL1A2, F10, ZBTB35, EFCAB7, GCNA, XIRP2, LAPTM4B, CCDC73, ZFP37, ALAS2, EIF3F, BMERB1, GYPC, H2AC6, PDZK1, PTGR1, BMP2, GLP2R, TP63, BIN3, ZWINT, KASH5, BTG3, RHAG, CXCL14, CLSPN, OTX2, GSTM3, DEUP1, IGFBP5, TUBA1A, ZNF428, BRI3BP, CEP83, CHI3L2, MEIOB, RAMP2, DAB2, PFN4, BNIP3, HSPG2, MDK, SSX1, TAGLN2, FERMT1, ZNF467, JADE3, UBE2L6, MSMO1, IFI27, APOA1, DPEP3, ALOX15, AFF2, IGFBP2, CCDC178, GLB1L3, ADTRP, DLGAP3, IL34, C1orf115, NPAS1, CCDC146, SPATA17, ACTG2, LBR, RAD21, CSH2, TIPARP, TUBGCP5, ZP4, TTC36, PCSK4, SERPINB9, IHO1, CCDC39, PHEX, PTBP1, CIMIP5, IER3, MYH3, NOSTRIN, FBXL20, CTSL, MUC20, COL4A2, KHDC1L, MT2A, PON1, NFATC4, RPS4X, NOAZFP, PABPC4, UPK3B, PIH1D2, TBX2, BCDIN3D, ALG13, MAP1B, PMP22, CDKN1B, GCHFR, UGCG, ANK1, CRYM, NKAIN4, L3MBTL3, POLR3G, SYCP1, CKB, MECOM, HOXD4, SLC39A4, CD9, GFRA1, KLHDC9, APBB1IP, NPAS4, FCER1G, MARCKSL1, ID3, PNLDC1, TESC, LRRIQ1, RASGEF1A, SPC25, PRAME, KEL, PSD3, PPP1R15A, NPM2, ATP12A, EEF2, CDKN1A, CSNK2A2, DOCK11, HMBOX1, CTSD, HSP90B1, APP, NFE2, TMOD1, IGDCC3, SYT5, GABRQ, CENPU, CABP5, F2RL1, E2F1, SRP9, TKTL1, DDX60, GRIA1, C1QBP, IFT81, PLK2, CADM1, SOSTDC1, REC114, DUSP29, H1-4, LTBP1, ANXA3, MYO1G, SPARCL1, TXNRD1, HBZ, FARP2, NUB1, AMHR2, CRELD1, GGT6, S100P, RCSD1, EFNA1, ADAM32, VGLL4, LAPTM5, GOLGB1, GGNBP2, SYTL3, TXNDC5, TUBA3C, PKD1L3, NCMAP, AQP3, TERB1, LGALS8, THOC2, HMX3, FMR1NB, CSF1R, PAFAH1B3, CDC20B, KCNK16, CCDC88C, NLRP4, DLK1, ANO2, CD52, MAP3K7CL, SERINC2, MT-ND6, ENAH, ADCY3, DST, CRB3, TIMM29, TNFRSF11B, PLSCR4, ODF2L, ATP6V1E1, CYP26A1, ACKR3, ZP2, GH2, RTN2, ANGPTL3, CASP8AP2, ARHGAP9, SULT2B1, UROC1, PTN, VEGFA, RBBP6, UNG, ASPM, ZMAT1, C1QTNF6, CEP85L, DSEL, NACC2, RPE65, RNF182, POU2F2, SYT10, LMO2, PADI4, RFX6, DEPDC1, BCL3, CALR, PPP1R14C, PGF, PDIA6, KDR, NCAPG, MCM6, CD4, BBC3, LIMCH1, SPO11, C10orf90, ATRX, CAVIN2, INSL4, GML, BOLL, LZTR1, SLC8A1, SLC15A1, PCDH17, ATP2C2, ALDH1A1, PRELP, SH3BP5, TBX4, CD74, PROK1, IFI6, DUSP2, GAPDH, HMGB2, LRRC17, SLC6A16, GRHL2, GMPR, TPX2, SQSTM1, ARL8A, CD164L2, MT1A, ABTB3, IFITM1, CTCFL, TOX3, CTDP1, PCCA, SGO1, CLEC10A, BUD31, MSX1, DDX25, TLX3, SMARCA1, ITM2A, WDR87, RAB43, AP1S2, ATP6V1D, IL18R1, NEFM, ANGPTL2, CSTB, RSPO1, BACE2, SRGAP1, RSPO3, KLHL5, ALOXE3, KLF14, RUNX1T1, IFI44, NMRK2, FER, IQSEC3, ZCWPW1, RPL22, ITGA6, ANGPTL4, FAM9B, HSPB6, SLC7A1, GLMP, CCDC154, SPI1, JADE1, RPL28, SBNO1, S100A2, ERMAP, ZGLP1, DSP, TOMM20L, UCP2, SAMSN1, NR2E1, ASH1L, RPS13, DMD, SFRP1, PERP, ZNF827, RGS5, KIF12, TRIB3, EVA1B, TSTD1, CLEC2B, RPS6KA1, UGT8, GATA1, BRSK2, KHDC3L, USP51, CPNE5, SLC4A1AP, ABCA1, TAF1D, MXD4, CHCHD10, ACKR1, VWF, TNFRSF10A, MMP15, PTPN12, PLEKHD1, DMRTC2, DCN, PP2D1, MBNL3, TERB2, S100A6, SPATA19, COL6A2, REC8, HIPK4, GSTM5, ITGA4, BCAP29, MYL7, PCLO, CHAC1, GRAP, SLC25A37, AHSP, TRIML2, SHOC1, PADI2, FUOM, PLD6, RBP4, SEMA3E, TCEA3, CFAP45, CCNB3, PLD1, WFDC2, FUT8, PLEKHB1, GP9, PAQR9, SLC37A4, NLRP11, TCOF1, ALCAM, LSP1, CMKLR1, CNKSR2, PROK2, CRHBP, EIF4E1B, TPT1, GKAP1, HMX2, CHGB, PIP4K2A, GDF15, IGFBP6, ADCYAP1, FBXO25, C18orf63, CRISPLD1, BTBD10, CA2, CYP19A1, NOTCH1, EGFL6, SFR1, BLVRB, RNASEK, C20orf96, MFGE8, COL3A1, FBXW12, FAM3B, ADAP2, SLBP, VLDLR, NUAK2, CHRNE, LYL1, CD14, AGXT, USP28, ADGRG7, UFL1, PUM1, ANKRD62, AKAP12, RFTN2, PPY, UHRF1, DENND2A, TMC8, FAM24B, VAMP8, ANKRD11, CFAP210, MX1, CPA2, HESX1, GUCY2C, MSLN, GRIK5, GPX1, TSHB, RFX4, DMXL2, RPS27L, DPPA5, CNRIP1, CYLC1, LIMS2, FSIP2, MEPE, MAP1LC3A, KIF18A, BCL2L15, RAD21L1, SLC37A1, ALPL, TCF23, OGN, IL1B, PROSER1, SYNGR4, FAM171B, SH2D4A, ABHD15, MOV10, TAS1R1, ETNK2, RASD1, SOX11, ZNF292, CCR10, SPATA32, CA1, CFAP206, MYT1, BACH2, C1orf105, MCUB, CCDC18, CISD2, ZNF318, ZMYND19, IGSF6, PHACTR3, YPEL4, MYO10, SYNE2, SYCP2, LNX1, DUSP9, B3GAT2, CAPN12, ACTA2, KYNU, INSIG1, DSCAML1, RAB19, CRABP2, MRO, CALY, ERCC6L, GFI1B, SPHKAP, SOX2, CDKN2D, COL17A1, RPL8, RPS15A, USP50, C5orf34, PTPRZ1, STAB1, RASGRP3, RAD51AP2, PFN1, ACOT12, TMEM196, AKR1C8, MCM4, COL4A3, GRB7, DIP2C, NINJ2, FGF21, RMI1, KITLG, FAM9C, FAM178B, HORMAD1, PLXNC1, RASGRF2, ZBTB20, GSR, NANOG, SRGN, SMARCA2, FILIP1, FAM111B, SHCBP1L, MKI67, CRYBB2, NPC2, WNT10B, PAGE4, CNTNAP1, LAMB4, APOBEC3C, TLN2, KNL1, SOX6, ATP8A1, ZEB2, CENPX, TBC1D10A, HEXB, SUSD3, DRAM1, AGR2, RAX, ANKRD31, SYSRN, ZPBP, ESRRG, TTN, ACSM1, ADGRA1, GRN, NEK2, FBXO43, SLC7A11, SLC4A8, TRIM71, SLC6A3, ELAVL3, CDA, CEP57L1, GNAI2, STXBP5L, CTHRC1, CALD1, RSPO4, PI16, MYOF, MNDA, CAMK1, EDN2, IFRD1, CCDC158, LYST, NOP10, FAM133A, WNT6, SLCO4A1, MORN2, COX7B2, RYR1, PIM3, BAZ1A, RPS29, ADM, FAM186A, OSTF1, MS4A5, PITX1, ZNF711, TEX11, RAB30, KIF4B, IFI44L, ADAMTS16, HS3ST3A1, ADAD2, SETD9, ARID5B, TMPRSS9, DCTPP1, THY1, PLAC8, PPDPF, WBP4, SKAP2, OTOF, ATP1B1, RGCC, CCN1, WSB1, SYNE1, FABP3, H2BW2, EAF2, KANK3, H2AZ1, SRPX, SLC7A3, FGF9, DMRTA2, NLRP5, RRM2, FOXF1, CENPF, ATP1B2, TMEM176B, COL11A1, PPP1R3A, FLNA, CLN3, TASOR2, EEF1A1, TUBA1C, B3GNT4, ATF7IP, PEAK3, GADD45B, INPP5D, LDHAL6A, DND1, HSPA4L, RARRES2, PHGDH, EDN3, PGRMC1, LYAR, QSOX1, CCNB2, ANXA1, CNDP2, KCNIP4, FCGRT, PLAU, NRIP3, MGLL, TEX50, N4BP2L2, TMPRSS12, AUNIP, ICAM4, NAV3, FNDC5, EGR1, NR2F2, FBXO11, GSTP1, TNFSF12, H2BC3, DPEP2, THBS4, LOX, MEIOC, SIGLECL1, TSPAN8, DNAH7, ESCO1, TNFRSF13B, ATP6AP2, STMN4, PCSK1N, UBE2C, TNNT1, MT1G, VMO1, FCN3, NUDT11, IFT38, DTX2, FAM110C, LIN28A, C19orf84, ACP4, BTBD8, ZBTB18, HYCC1, F5, ZFP36, LHX2, IFIT3, LMOD1, RGS4, CTSA, SLC38A8, MNS1, GNRHR, CRADD, LGALS4, SERPINE2, VCAN, SLC24A3, FAM184A, STC1, ESR2, CAGE1, LIMA1, SNAI1, CAPRIN2, FNDC3B, LMO1, SOST, NKD2, TEX30, TMEM150B, ASNS, PPP1R27, SELE, CBY2, CERKL, MEIS2, EMILIN2, TENT5A, BCL2A1, OXR1, CRABP1, ERO1B, HES1, PIEZO1, TEX15, IGFBP4, CTSE, COL6A3, TCF4, CHL1, IL6, BAIAP2, GAP43, COL6A5, GABRD, USP44, THEMIS2, FOXP1, MGP, ATP1A4, NHLRC3, PGPEP1, NEXMIF, CAMSAP3, RNASEL, MGARP, HEBP1, MGST3, CSTF3, TET1, ARHGAP18, TGM7, MYBL1, GCNT3, PDE6D, CD2, BRDT, TMEM225B, CCDC7, RPL27, DUSP1, OLFM1, COLEC11, COL6A1, PPP1R14A, TBPL2, TCAF1, NR1H4, AK5, STRA8, PSORS1C2, DNAH17, RAX2, HOXA5, HOXB5, OLFM4, ZCCHC17, PTTG1, PTPRR, CD200, S100A4, RPS10, CCDC80, H1-5, DERL3, EDNRA, IFIT1, HVCN1, KRT19, MAJIN, SERPINF1, MPZL2, PRKCG, TCF21, SPMIP2, PRXL2B, FIGLA, LAMA4, ITGA8, ELOVL6, BARHL2, MT3, ESRP1, NRP2, RYR3, RLN2, AQP7, HSBP1L1, LY6E, FABP6, VSX1, FBXO5, SVOPL, GBP1, YPEL1, NEFL, TSPAN12, TAC1, CCDC186, ZFHX4, DZIP1, UNC13A, GLDC, ABCA5, LY6K, MPZ, ACAT1, SNCG, C7, FBXO16, SYT9, NLRP13, FOXP2, WDR86, SOX17, ARID4B, DHX37, MXI1, NPHP3, ID4, CBLN2, NTRK2, SLC16A8, ATOSA, AICDA, GTF3A, CCNL1, UBA5, CCNE2, SIL1, GPHA2, PPIP5K2, BAIAP2L1, CITED1, MAFF, AKTIP, MSH4, HPD, SPEN, SERPINB13, NEB, HES7, VIM, PRSS35, TFPI, ISG15, CD44, STC2, TRIM58, SPARC, TSPYL2, NR4A2, NFATC1, RUFY4, TRIM52, PROCR, CA7

Column: 41421_2020_219_MOESM5_ESM.xlsx-Dataset_4_differentially_expres-cluster
Caption: differential gene expression analysis to identify highly variable genes for each cluster (Supplementary Data **S4**)  Supplementary Data S4
Genes (7): PRB3, CLIC1, MSH5, GPANK1, BAG6, C6orf47, WHR1
